Paper: PMC5546706
Source: Rummagene, which extracts columns of genes from supplementary tables. Genes are given as human symbols even where the study used another organism, and not in the table's order.

Column: pcbi.1005671.s004.docx-0-Node
Caption: The rigid and interchangeable edges of all the nodes in shmoo formation.(DOCX)  Click here for additional data file
Genes (5): C2, C3, C4A, C5, C6
